Paper: PMC11663347
Gene lists read by software from the paper's tables and supplementary files (Rummagene). Names were converted to human gene symbols, whatever the organism studied; row order is not kept.

Column: 12909_2024_Article_6444.nxml-Table_3-Dimensions
Genes (9): PLAC8, POLR3H, NUCLEOLIN, CD82, POLR3F, C2, SUPT20H, C3, CKLF
